Paper: PMC11801315
Source: Rummagene, which extracts columns of genes from supplementary tables. Genes are given as human symbols even where the study used another organism, and not in the table's order.

Column: ijvr-25-192.nxml-Table_1-Gene
Genes (5): BAX, BCL2, BID, BIRC5, GAPDH
